Paper: PMC5404933
Gene lists read by software from the paper's tables and supplementary files (Rummagene). Names were converted to human gene symbols, whatever the organism studied; row order is not kept.

Column: v1.xml-Table_2-Kinase
Genes (19): MAP4K4 BTK EGFR AKT3 BMX AKT2 FLT3 RAF1 CHEK2 CAMK4 CAMK2B FGFR1 INSR IGF1R FLT1 FYN AKT1 CHEK1 CDK2

Column: v1.xml-Table_2-Kinase_1
Genes (23): LYN MAPK9 PIM1 JAK2 RPS6KA5 STK3 KDR SYK SRC PAK2 MET IRAK4 PDK1 PLK1 ROCK2 PKD2 MAPKAPK2 MAPKAPK5 RPS6KA1 SGK1 PIM2 MARK1 LCK
